Paper: PMC10800530
Source: Rummagene, which extracts columns of genes from supplementary tables. Genes are given as human symbols even where the study used another organism, and not in the table's order.

Column: DataSheet_1.pdf-1-Gene
Genes (23): AIRE CER1 CTHRC1 CXCR4 EYA1 FGF4 FOXA2 FOXN1 GAPDH GATA4 HOXA3 INSL3 KRT5 NANOG PAX8 PAX9 PBX1 PCNA POU5F1 SIX1 SOX17 SOX2 TBX1

Column: DataSheet_1.pdf-2-CDC45L
Genes (9): CCND1 EPHB2 FRAT1 FZD3 FZD5 FZD8 MYC TCF12 WNT1
